Gene lists read by software from the paper's tables and supplementary files (Rummagene). Names were converted to human gene symbols, whatever the organism studied; row order is not kept.

Genes (5): F2, F5, F3, ATP5PF, F7
Column: ijn-11-2829.nxml--Formulation
Caption: of fenofibrate in various alternative Type III lipid-based formulations (seven formulations) is presented in **Table 4**  Solubility of fenofibrate in Types IIIA and IIIB formulations of LFCSF1F2F3F4F5F6F7

Paper: PMC4914069
